Paper: PMC4386626
Source: Rummagene, which extracts columns of genes from supplementary tables. Genes are given as human symbols even where the study used another organism, and not in the table's order.

Column: v1.xml-Table_2-Gene
Genes (5): ADIPOR2, IRS2, LEPR, TRH, VGF
